Source: Rummagene, which extracts columns of genes from supplementary tables. Genes are given as human symbols even where the study used another organism, and not in the table's order.

Genes (183): AACS AAMP ACAP3 ACTL6A AGA AGO1 AHNAK ALS2 APOE ARHGEF11 ASAP2 ASPH ATG16L1 BGN BRCC3 BRINP1 BRIX1 C5orf15 CALD1 CAV1 CAVIN3 CCDC124 CCDC184 CCDC22 CCDC68 CCM2 CCP110 CD44 CDC16 CHD1 CNN2 CNOT10 CNOT2 COG2 COG4 COL1A1 CP CRTC1 CSRP2 CSTF2T CYP2S1 DDHD2 DDX47 DHRS1 DISP2 DOP1B DPF2 DRG2 DTYMK EHD2 EIF2B1 ENO3 EPB41L2 ERMP1 EXOSC10 EXOSC4 FASTKD2 FKBP15 FUBP3 GBF1 GFRA1 GLA GNL3 GOLGA5 GPC4 GPCPD1 GPRIN3 GRID1 GSTZ1 HACL1 HINT2 HMGB2 HSPA2 IFI16 ILK ILKAP IMPDH1 INTS3 ITGB5 KCTD16 KIF1B KRT6B LARP4 LIMA1 LIN28A LRFN3 LUC7L2 MAGED1 MAGT1 MAP2K7 MB21D2 MCM2 MDGA1 METAP1 MIOS MRPS21 MRRF MTCH2 NHERF1 NHLRC3 NRBF2 NT5C3A NUP153 NUP214 NUP35 NUP58 NUP85 NUP98 P4HA1 PAF1 PARVA PCM1 PCNP PDCD4 PDLIM3 PDLIM5 PES1 PEX19 PGGT1B PGM2 PLCB3 PLOD1 POFUT1 POFUT2 POLR2G PRRC2C PSME4 PTBP3 PTMA PTPN12 PTRH2 QPRT RABEP2 RANBP3 RAPGEF1 RBM3 RGMB RHOG RP2 RRAS SART1 SCAMP2 SCAPER SCRIB SERGEF SLC25A36 SLC27A1 SLC4A1AP SMARCE1 SMNDC1 SMPD4 SNRPC SORT1 SPIRE1 SREK1 SRSF11 TCEA1 TCOF1 TECPR2 THOC6 TMEM68 TOP2A TOP3A TPBGL TPM3 TRAPPC12 TRIM71 TTN TUBGCP2 U2SURP UBE2G1 UBE2J1 UBQLN4 UBXN1 ULK1 UXS1 WASF2 WDR91 XRN2 YLPM1 ZC3H15 ZMYND8 ZNF326
Column: media-3.xlsx-Unique_D15-gene_symbols_or_id

Genes (193): AACS AAMP ABHD14A-ACY1 ACAP3 ACTL6A AGA AGO1 AHNAK ALS2 APOE ARHGEF11 ASAP2 ASPH ATG16L1 BGN BRCC3 BRINP1 BRIX1 C5orf15 CALD1 CAV1 CAVIN3 CCDC124 CCDC184 CCDC22 CCDC68 CCM2 CCP110 CD44 CDC16 CHD1 CNN2 CNOT10 CNOT2 COG2 COG4 COL1A1 CP CRTC1 CSRP2 CSTF2T CYP2S1 DDHD2 DDX47 DHRS1 DISP2 DOP1B DPF2 DRG2 DTYMK EHD2 EIF2B1 ENO3 EPB41L2 ERMP1 EXOSC10 EXOSC4 FASTKD2 FKBP15 FUBP3 GBF1 GFRA1 GLA GNL3 GOLGA5 GPC4 GPCPD1 GPRIN3 GRID1 GSTZ1 HACL1 HINT2 HMGB2 HSPA2 IFI16 ILK ILKAP IMPDH1 INTS3 ITGB5 KCTD16 KIF1B KRT6B LARP4 LIMA1 LIN28A LRFN3 LUC7L2 MAGED1 MAGT1 MAN2B1 MAP2K7 MB21D2 MCM2 MDGA1 METAP1 MIOS MRPS21 MRRF MTCH2 MYH4 MYH7 MYL1 NHERF1 NHLRC3 NRBF2 NT5C3A NUP153 NUP214 NUP35 NUP58 NUP85 NUP98 P4HA1 PAF1 PARVA PCM1 PCNP PCYT1A PDCD4 PDLIM3 PDLIM5 PES1 PEX19 PGGT1B PGM2 PLCB3 PLOD1 POFUT1 POFUT2 POLR2G PRRC2C PSME4 PTBP3 PTMA PTPN12 PTRH2 QPRT RABEP2 RANBP3 RAPGEF1 RBM3 RFX2 RGMB RHOG RP2 RRAS SART1 SCAMP2 SCAPER SCRIB SERGEF SLC25A36 SLC27A1 SLC4A1AP SMAD2 SMARCE1 SMNDC1 SMPD4 SNRPC SORT1 SPIRE1 SQOR SREK1 SRSF11 TCEA1 TCOF1 TECPR2 THOC6 TMEM68 TOP2A TOP3A TPBGL TPM3 TRAPPC12 TRAPPC2 TRIM71 TTN TUBGCP2 U2SURP UBE2G1 UBE2J1 UBQLN4 UBXN1 ULK1 UXS1 WASF2 WDR91 XRN2 YLPM1 ZC3H15 ZMYND8 ZNF326
Column: media-3.xlsx-Unique_D15-gene_1

Genes (198): AAGAB ABCB8 ABCD1 ABHD17C ABL2 ABLIM2 ADAM23 AGAP1 AGAP2 AK5 AKAP17A AMER2 AOX1 APC APOL2 AREL1 ARHGAP12 ARHGAP39 ARHGEF18 ARIH1 ARL4C ATP2B2 ATP2B3 B2M B4GALNT1 BABAM1 CALB2 CAMK2A CARD19 CARMIL2 CAST CCDC50 CDC42BPA CDC73 CDH11 CDH13 CDH4 CEMIP CENPF CEP170B CEP41 CERS4 CLSTN3 CMC1 CNST COA3 COMT COMTD1 CPNE7 CTH CTIF CYP4X1 DDHD1 DLC1 DNAJB4 DNAJC19 DNPEP DNPH1 DYSF ECI2 ELAPOR2 ENTPD3 EPHA3 EPHA4 EPHA7 EPHX2 EVI5L FAAH FAM120B FAM8A1 FBXO3 FKBP1B FKBP5 FN3KRP FNBP1 FUCA2 GABRG2 GAN GBP2 GDPD5 GPRASP2 GUCY1B1 HCN3 HDAC4 HECTD3 HEPACAM HLA-A IGFBP5 IGSF8 IL1RAP JAK1 KAZN KCTD8 KTN1 KYAT1 LAMTOR4 LARP4B LGALS8 LGI2 LMTK3 LRRC20 LRRC49 LYPD1 MAGI2 MAP7D2 MAPK9 MARK4 MEGF8 MFN1 MGLL MINK1 MRPL12 MRPS26 MT-CO1 MTPN NBEA NCKAP1L NDN NDOR1 NDUFB9 NEBL NENF NGEF NGLY1 NHERF2 NHLRC2 NIPSNAP3B NME7 NRBP2 NUDT14 NUDT3 OGDHL PAG1 PCBD2 PCDH10 PCDH9 PDE4B PDGFD PEX14 PHF24 PISD PKP4 PLPPR4 PPTC7 PRKAR1B PRPF4 PRUNE2 PRXL2B PSD2 PSMB8 PTPRN PTPRU PURG RAB22A RAB27B RABAC1 RABGAP1L RAP1GAP2 RCAN1 RIDA RIMS2 SCN2B SCYL1 SERPINB6 SFXN5 SH3GL2 SH3GL3 SHANK2 SLC22A17 SLC25A23 SLC25A26 SLC25A27 SLC2A13 SLC4A7 SLC7A14 SRGAP1 STMN4 STXBP5 SV2B SVOP TAOK2 TAPBP TENM1 TH TLL2 TMEM176B TMEM63B TMEM9B TOMM20 TRAPPC9 TRIM67 TRPV2 TSC2 TTC39C TTPAL ULBP3 UNC13A WDR45B
Column: media-3.xlsx-Unique_D42-gene_symbols_or_id

Genes (205): AAGAB ABCB8 ABCD1 ABHD17C ABL2 ABLIM2 ADAM23 AGAP1 AGAP2 AK5 AKAP17A AMER2 AOX1 APC APOL2 AREL1 ARHGAP12 ARHGAP39 ARHGEF18 ARIH1 ARL4C ARL5A ATP2B2 ATP2B3 B2M B4GALNT1 BABAM1 BTBD8 CALB2 CAMK2A CARD19 CARMIL2 CAST CCDC50 CDC42BPA CDC73 CDH11 CDH13 CDH4 CEMIP CENPF CEP170B CEP41 CERS4 CLSTN3 CMC1 CNST COA3 COMT COMTD1 CPNE7 CTH CTIF CYP4X1 DDHD1 DLC1 DNAJB4 DNAJC19 DNPEP DNPH1 DYSF ECI2 EIF1AX ELAPOR2 ENTPD3 EPHA3 EPHA4 EPHA7 EPHX2 EVI5L FAAH FAM120B FAM8A1 FBXO3 FGF12 FKBP1B FKBP5 FN3KRP FNBP1 FUCA2 GABRG2 GAN GBP2 GDPD5 GPRASP2 GUCY1B1 HCN3 HDAC4 HECTD3 HEPACAM HLA-A IGFBP5 IGSF8 IL1RAP JAK1 KAZN KCTD8 KTN1 KYAT1 LAMTOR4 LARP4B LGALS8 LGI2 LMTK3 LRRC20 LRRC49 LYPD1 MAGI2 MAP7D2 MAPK9 MARK4 MEGF8 MFN1 MGLL MINK1 MRPL12 MRPS26 MT-CO1 MTPN NBEA NCKAP1L NDN NDOR1 NDUFB9 NEBL NENF NGEF NGLY1 NHERF2 NHLRC2 NIPSNAP3B NME7 NRBP2 NUDT14 NUDT3 OGDHL PAG1 PCBD2 PCDH10 PCDH9 PDE4B PDGFD PEX14 PFKFB2 PHF24 PISD PKP4 PLPPR4 PPTC7 PRKAR1B PRPF4 PRUNE2 PRXL2B PSD2 PSMB8 PTPRN PTPRU PURG RAB22A RAB27B RABAC1 RABGAP1L RAP1GAP2 RCAN1 RIDA RIMS2 SCN2B SCYL1 SERPINB6 SFXN5 SH3GL2 SH3GL3 SHANK2 SLC22A17 SLC25A23 SLC25A26 SLC25A27 SLC2A13 SLC4A7 SLC7A14 SRGAP1 STAT5B STMN4 STXBP5 SV2B SVOP TAOK2 TAPBP TBC1D10A TENM1 TH TLL2 TMEM176B TMEM63B TMEM9B TOMM20 TRAPPC9 TRIM67 TRPV2 TSC2 TTC39C TTPAL ULBP3 UNC13A WDR45B
Column: media-3.xlsx-Unique_D42-gene_1

Paper: PMC11418931 (part 4 of 4)
